Paper: PMC4221528
Gene lists read by software from the paper's tables and supplementary files (Rummagene). Names were converted to human gene symbols, whatever the organism studied; row order is not kept.

Column: v1.xml-Table_1-Genes
Genes (29): NPL, ALDOA, NQO2, CRH, VEGFA, IL17A, CRHR1, IL10, TYR, PDK1, ICAM1, TGFB2, LDHA, EGFR, MC5R, CCL5, SLC2A1, SLC16A7, HK2, HSD11B2, HSD11B1, PCSK1, PDGFA, IL5, TGFA, IL4, PCSK2, TGFB1, IL2

Column: v1.xml-Table_3-Gene_name_or_symbol
Genes (30): TGFA, IL5, CRH, PCSK2, TGFB1, MC2R, CYP11B1, IL10, PDGFA, IFNB1, CRHR1, POMC, HSD3B1, TFRC, TGFB2, IL17A, IL1A, CYP21A2, NQO2, CCL5, DHCR7, IFNA1, PCSK1, EGFR, CYP11A1, HSD11B2, CYP17A1, IL1B, HSD11B1, NPL

Column: v1.xml-Table_5-Unnamed_0
Genes (7): ALDOA, VEGFA, LDHA, PDK1, SLC2A1, SLC16A7, HK2

Column: v1.xml-Table_6-Unnamed_0
Genes (6): LDHA, ALDOA, HK2, VEGFA, PDK1, SLC2A1

Column: v1.xml-Table_7-Unnamed_0
Genes (22): IL4, IL5, HSD11B1, CCL5, PCSK2, IL2, IL6, PDGFA, IL17A, HSD11B2, TGFB1, CRHR1, EGFR, MC5R, CRH, PCSK1, IL10, NPL, TGFA, TGFB2, NQO2, ICAM1
